Gene lists read by software from the paper's tables and supplementary files (Rummagene). Names were converted to human gene symbols, whatever the organism studied; row order is not kept.

Genes (241): CLSTN2, EXPH5, LIF, CACNA1E, SLC5A3, DST, KCND2, APAF1, NBPF14, DUSP4, KIAA1217, CTNND1, ITIH5, NRK, IFI6, ANO4, MAS1, HRH2, SMG1, ELK3, DNAH2, MUC4, FBN3, MOB1B, COL7A1, POLR3GL, CELF2, VPS13D, ZBTB20, ZNF860, COL1A2, GOLGA8B, TNIK, HYCC1, NHS, AHNAK, MAML2, PALLD, SYNJ2, KCNN3, DENND5B, PLEKHA6, HELZ, NOTCH1, MBD5, DSP, SAMD9, PKD1L1, EPAS1, PRUNE2, WIPF1, SYNE1, KCNN4, ABCA1, NLRP10, MXRA5, PLXNA3, SLC4A7, PARD6G, PDGFC, PALM, SHROOM2, CREB5, CPEB2, EPPK1, LOC124900418, MUC19, CNTN2, SHE, HPD, EHBP1L1, CHST15, MYLK3, CEMIP, SEMA3B, AMOTL2, PPL, FAT2, COL1A1, PPARGC1A, KCNJ3, FLNC, FBN2, HDAC9, COL4A5, TNS4, RELL1, HSPA12A, CEP85L, DGKK, NUAK2, ZNF596, HSPG2, SYNE2, EPHA2, GRIN2A, ZNF99, PTPRK, PIK3R6, LTBP2, MUC16, SLC7A14, PLEKHG1, SPTSSA, FBXL7, SLC9C1, ASCC3, SMAD3, COBL, SHC3, SPMIP9, ZMAT3, PTPRG, LOC122526780, GPR137C, FMN1, S100A3, LOC124901232, LAMA1, SESN3, MAP1B, MACC1, RAPH1, C1QTNF6, TANC1, GNA14, DOCK4, VWF, LRP1, KMT2C, SPTBN2, KLF18, DNAH3, DUOX1, NBEAL1, LOXL4, FAT1, FBN1, DCX, MYCBP2, NEB, GPC6, ZNF66, MAST4, TTYH2, VPS13B, PDE4C, GREM2, TMEM132B, ANKRD18B, SRGAP3, ZNF654, TNFSF4, OAS2, ACE2, DYNC1H1, COL6A3, HERC2, RTL9, DGKI, MDGA1, ZNF841, SORL1, SPTB, FHDC1, MACF1, SYT16, PKNOX2, WNT9A, GARNL3, ACBD7, PRNP, MEGF6, KRT17, UBR4, GARIN1B, WHRN, NTRK2, TLE4, NEBL, TENM4, STYXL2, ATP1A2, GOLGA6C, LRBA, ANGPTL2, SUSD6, FRMD6, NTN1, ZNF69, TOM1L2, KCNB1, PLD1, C3, SEZ6L, CDC42BPG, KIF26B, ENPEP, CAMK2D, ZBTB38, PRDM15, RTL5, ZNF718, KRT80, TACR1, STON2, RIGI, ARHGAP21, SH3TC2, HERC1, ETNK1, XKR7, GRAMD2B, ONECUT2, MMP14, PCDH17, TRPV4, BMPER, FRK, PYGO1, SLC13A5, IP6K3, TENM1, TMEM8B, PRKX, WFIKKN2, AFF4, PTPN14, MDN1, EDA2R, CSPG4, BIRC6, TMEM229B, KANTR, ZNF208, SEMA3G, GAS7, PGAP1, PTGS1, KIAA0825, CNR1
Column: 12964_2024_1912_MOESM3_ESM.xlsx-Up_Genes-292_elements_included_exclusively_in_PLKTvsPLKUT

Genes (985): TNFRSF19, SCCPDH, SERPINB1, NDST3, LIPA, LRRK2, ESD, LRRC55, SLCO4C1, DYNC1I1, SKIDA1, ITPKB, MYO3B, TNS2, SYDE2, ITGA2, TACC1, MCTP1, TRIM51, HOXC10, KLF7, PAX4, GPR158, MIPOL1, ST3GAL1, CFP, TLR7, ARHGEF2, RND3, DACH2, ANKS3, PCDHGB7, MSANTD4, SEMA3A, PLOD2, TNFRSF11B, CNKSR2, LPAR4, CCL2, NLGN1, PIEZO2, UNK, NAALAD2, CYP2J2, ANKZF1, CCDC24, CA8, WIPI1, PDGFD, H3C6, SLC22A2, APOBEC2, ANKRD37, HOXB3, LOC124904708, DIPK2A, HTR1B, HOXB13, CASD1, HHEX, SLC25A38, ZNF648, HIPK3, MSRB3, LOC102724813, JPH1, MEIS2, COL4A6, ITLN2, RASSF10, MYL9, DCHS2, C1QL3, CEMIP2, POPDC3, RGS7, RORA, PCDHA4, AMOT, ZXDA, FEM1C, GLI3, PAK5, FCRL5, HLA-DOA, ERGIC2, MTLN, KLHL4, TBX22, LGALSL, LRRN3, MAP4K5, DLC1, SLC39A6, ZNF513, MTHFD2L, FGF12, ZNF470, UBE2J1, TNFSF11, SLC7A11, ZIC1, HCAR1, ANOS1, COL18A1, MACROH2A1, ANKS1B, BMP2K, CYYR1, COL21A1, RFK, SLC35D2, PEX5L, ERVH48-1, ABCB1, THSD7A, PCDHA11, SLC22A3, MYB, ANKRD6, SOX11, MED10, HTR7, DMD, TSPAN12, RNF217, POF1B, IL37, LSS, MAPK10, LRRC17, TBX3, PREX2, SBF2, ARMCX3, MFSD6, CAPN13, JADE1, TEC, HS6ST2, ASXL3, CLN5, LAMC1, LGR4, WNT16, MAN1A1, LRRN1, OTX2, MT-CYB, CD1C, GGCT, TRERF1, ZNG1A, IGFBPL1, FBLN5, TVP23B, ITIH6, C5orf15, SLC25A21, EOMES, FAM241A, STK40, DTWD2, CIMAP2, CDH6, CHN1, LHX4, PPFIA4, ITGA4, ZNF18, FCHO2, PRLR, MAMDC2, ZBED6, SELENBP1, RAB32, ECSCR, PTPN6, PABPC5, ERICH2, PCDH12, IL1R1, PLAGL1, WLS, FRMD3, CHSY3, YAF2, GJB7, EPHA4, SULT1C2, SEC24D, DISP2, TMEM74, CNIH3, ASAH1, SERGEF, ZFP42, ATP10D, PPP1R17, LOC107984449, C14orf39, ZNF436, CDH26, AR, OLFML2B, CDC50A, NKAIN2, MAGI2, SLITRK2, TMEM123, LMO3, SDC2, POLR3G, PTPN21, FAM217B, PTN, TET2, MYL6B, ASAH2B, CUL7, ATOH1, HS3ST4, HERC3, SLC67A2, BCAT1, ENPP2, TRPM3, FRY, TSPAN5, CARNMT1, FGFBP3, NBEA, UBE2B, UCP1, NBPF9, NMNAT3, PRR15, TMEM101, SHISA3, COL11A1, DDIT4L, RAB24, CDO1, DHRS2, LHFPL6, CRYBG3, PAM, JARID2, NETO1, CAMK4, RAG1, MXI1, AK9, ZNF385A, SLC48A1, FITM2, FJX1, EEF2KMT, SPX, CST3, TNFRSF10D, PRAC2, SOX14, NPHP4, BORCS7, AKAP5, VEGFA, CLEC4D, CKAP2, IGFBP5, RAB30, SLC6A15, IMMP2L, OLFML3, REG1A, OR52A1, NRCAM, MNMIP1, TBC1D30, FAM3C, SLC6A2, LIPG, BHLHE41, PLPPR1, IL13RA2, NELL1, BMPR1B, RIMS1, TRIM54, SLC39A8, PHACTR2, TBCEL, TMEFF2, MAOB, GRAMD1B, RNFT1, DUSP6, CDH10, CPEB1, SMPX, MLKL, GABRQ, MACROD2, PPIC, C16orf89, NCR1, B3GALNT1, PCED1A, ZNF280B, DEAF1, GABRB2, HECTD2, EDNRB, LOC124902766, ZMAT4, B3GALT1, IRX2, LOC105375816, STC2, BCL2L14, SLC8A1, RGS3, PFKFB3, ZC3H12B, RNF182, FOLH1, SEMA3D, NBPF8, SNTB1, CHCHD10, NDFIP1, DCDC2, OLFML1, NPNT, CCBE1, INPP4B, SPRYD7, ZFHX4, NTN4, RTL4, RCAN2, EYA1, PLPPR5, KHDRBS2, NAGS, TNIP1, TXNL4B, ESPN, GREB1L, VSIG1, GAP43, ALX1, SERPINI1, SPAG1, CA3, PRKAA1, DYRK1B, PLSCR4, LOC124906262, DNAAF11, NUDT15, MAF, INSIG2, AHR, TCP11L1, SHROOM3, NAIP, PRR5L, ASAH2, NAPEPLD, ZFYVE16, SHISA9, SLC35E3, DCBLD1, HMGCLL1, FRA10AC1, TACSTD2, TLCD3A, FGFBP2, WSCD1, FAM171B, PRKAR2B, BNIP3, ROR1, MT-CO1, C2orf80, HBEGF, ZCCHC12, FAM111A, TCN2, BHLHE40, SC5D, FOXP4, SHANK2, HOXD9, FZD4, SERPINB9, TOX, DDIT4, ESRRG, TSPAN13, PRICKLE1, POSTN, CIART, AP1S2, MIA3, CA14, HOXA10, RHOBTB3, MTUS1, DNAH9, CRTAM, PCDH10, PPCDC, HSPA4L, SRPX, CHST3, PDGFRB, GALNT17, LRRC8D, CYBRD1, ZNF532, NDFIP2, LGALS3BP, TEK, CYP7B1, TPTE, SP8, PPFIA2, ZC3HAV1L, SOCS3, ZNF37A, ADAM9, MPZL2, HAS2, MSC, SLCO3A1, CCN2, DICER1, SATB1, NAP1L3, AJUBA, ELMOD1, SLC25A30, CDH2, VAMP3, CLEC6A, FAM13B, CHKA, DENND4A, THY1, MT-ND1, CDKN2AIP, SLC30A8, KDR, HNF4G, SSTR1, TRPA1, FAM91A1, APH1B, SLC35B2, ETS1, EPDR1, CPLANE1, IKZF2, SMG9, RASSF1, C1S, TENM3, OAF, MT-ND5, CADPS2, SYNPR, CES1, CD93, CES3, C1orf226, LIX1L, ARHGAP24, ZNF783, CDS1, PRKCB, GTF2F2, KRABD2, INSYN2B, CHN2, SLC35F1, GAB2, CNGB3, MMP16, PTCHD1, DOCK8, MCTP2, PM20D2, HMGN5, TTLL7, CTNND2, GPR143, HOXA7, RASGRF2, CLIC2, VIM, F10, KLF12, BRINP1, VIPR1, SGIP1, AP1S3, PKP2, TWIST1, TMC5, FRZB, CHIC1, TMEM126B, ITPR1, TLR4, MBNL3, DPP4, KLHL2, MPP1, FAM20A, USP46, GALNT3, FAT3, EGLN1, KBTBD6, ACP1, SPOCK1, ULBP3, SPTSSB, C2orf15, SSPN, COL27A1, CDK10, PHLPP2, FUT9, APLN, DAB2, SLC40A1, CNKSR3, TAFA4, ODAD2, RCN3, SNX16, JAKMIP2, SPOP, MOBP, IFT46, ADORA2B, RAB25, GPAM, ACBD5, CRISPLD1, COX20, PTPRR, CAST, PAQR3, APBA1, AKAP11, ART3, CAPN6, TEF, SEMA4A, UPF3B, ZNF280A, RUNX1, H2AC6, MFAP5, TMEM178A, TRIQK, TTC9, RAB38, SLC51A, ATXN7L1, A2M, PDE3B, NTS, BCAT2, TRHDE, RBFOX1, GPR83, ACSS3, RGMA, IQCC, PITX2, ENDOD1, MSTO1, MEX3A, ALOX12B, TMCC1, FLI1, SETD7, TNFRSF10B, PUS10, TRPC6, INSM1, TBX18, SLC41A2, TMTC1, PTPRO, PDZD2, LOC124900476, LRRC58, LMBRD1, PKHD1L1, OPCML, CD83, CHODL, VDR, RAB12, WNT5A, CLYBL, RNF128, PTPN3, FAM174A, CPEB3, LIMA1, ZNG1B, KMT2E, SRD5A2, AVPR1A, SMIM10L2A, SLC35A3, CDH7, CNTNAP5, SLC5A7, CCNE2, GPR146, FAM162B, EPM2A, CAMKMT, NRG1, LRCH1, NEK7, RAP2C, SVIP, ACSL6, LIN7A, HLA-DQB1, PARVB, GABRR1, SLC9B2, ACSL4, POGLUT3, TMEM229A, PDE4D, SLAIN1, COL4A2, HLA-DPA1, PBXIP1, GBP6, SLC2A1, PROK2, SLC46A3, CNNM1, PRDM4, ENTPD1, MYRIP, DNAJB14, RBM11, MT-CO3, KBTBD3, MITF, FLT1, GAS2L3, MLLT3, JAG1, SIRPA, CPXM2, SIM1, GUCY1B1, XYLT1, OXR1, RNF125, ZXDB, FKBP10, MRAP2, ANXA2, IFIT2, NEXN, FNDC3A, PCGF5, CCN3, PPP1R3B, PIBF1, CHAC1, BCAR3, TRPM7, FOXG1, HPGD, RUNX2, TRIM68, NXPH2, TRDN, ANKRD18A, LIMCH1, SPATA16, CD1D, TMEM171, PCDHA5, NRN1, VPS50, SNX19, CILK1, RAB42, GLRX2, ZDHHC2, TMEM144, SACK1B, MDFIC, TOX3, PPP3CA, FKBP14, SLC7A7, ZFYVE19, PCDH20, XDH, P4HA1, ZNF546, ZNF696, GABRA3, USP3, F3, PDCD4, PPFIBP2, COL6A2, MYH2, NBPF20, MFSD8, KPNA5, SLC1A2, TBXT, ENPP4, SIX4, NOS1AP, SETD4, TBC1D8B, EHD3, ST7, KBTBD8, ENTREP1, DOCK2, GABRG1, UNC5D, CCNG2, HIPK1, TAGLN, RO60, SP5, CST1, CTNNA2, ARID5B, RIT1, GXYLT1, OLIG3, EMP1, NFIA, CDK14, PROS1, SAMTOR, GRAP, SASH1, HOXA13, MYL7, TMEM150C, TNNT2, ZNF431, RPS6KA5, HOXA4, ST6GAL2, FIGN, CADM1, APLNR, PRKAA2, RP9, TMEM25, HSF5, HECW2, ART5, IL23A, TAF1D, LMO7, INHBE, DNAJC12, OPN3, LPAR3, SEC23A, CTSZ, LRAT, NHLRC1, CPNE8, TPP1, GLRB, TPRG1L, DPYD, ZIC5, COMMD8, OMA1, CREBZF, RNF150, FBXL3, WSB1, PTPRU, MAGEC1, EPHA3, PCLAF, SLIT2, TNFRSF8, VLDLR, NRXN1, TRIM52, LOX, UGT8, BTN2A2, ASPH, SLC16A12, NEK5, KCNJ1, CHD7, ZNF33B, MANEA, GVQW3, FGF10, DNAH11, SGTB, LOC124901892, RRAGD, RHD, GRIN2B, TM4SF18, ST6GALNAC5, C8orf34, MVK, RABGAP1L, CXXC4, CCDC181, TSPAN7, SIX1, SEMA6A, SLC24A3, FUCA2, CDHR1, KCTD16, CDKN2A, ACTC1, TRPC4, HAND1, CREBRF, CASP7, PCDHB11, AGMAT, ACTG2, SIGLEC6, DTNA, BICC1, SOD3, VWA8, SLC35G1, MED12, NAB1, PRTG, TGFBR3, ADAMTS1, EEA1, GULP1, SLC38A1, GRIA3, PCDHGA8, SNCAIP, TCF7L2, TBX5, TMEM9B, MT-CO2, SEMA3C, PIPOX, STAMBPL1, BMAL2, ZNF365, CPA6, RNH1, PDE4DIP, DOCK9, GREM1, POFUT4, HPSE, AGMO, KLHL29, SOX21, VGLL3, RAB40B, MPPED2, NOX4, CEP126, GPRIN3, RAB20, UBE2Q2, CXCL5, PARM1, GALNT14, GADD45G, CHMP4C, IL13RA1, SNAPC5, SHLD3, P2RY1, MGAT4C, TRAM1L1, ADGRB3, GNG11, PLPPR4, DDAH1, MANSC1, TGFBI, MYOCD, GLT8D2, ABITRAM, ABCA5, RNF112, EMB, FGA, CLIC5, PGM2, ADAMTS18, NLGN4X, TIPARP, CNTN1, ADAMTS20, IQSEC2, TMEM45A, FOXC1, PPM1L, ELOVL7, CFL2, GBE1, CRIM1, IPO7, MT-ND4L, GNG12, EXOC6, VAT1L, ARHGEF6, MT-ND4, EFCAB14, GABRA5, RUNX1T1, ERICH5, PLSCR1, MPP2, SLC9A2, BEX5, ZIC2, DYNLT3, PTPRB, REEP3, LNPK, FMOD, TENT5C, SORBS2, PTGER3, SMIM10, ARX, ECI2, CMYA5, SERPINE2, CRY2, PCSK1, L3HYPDH, SCN9A, DCLK3, TSHZ3, LOC124904970, LIG4, PON2, VMAC, MME, VIL1, UHMK1, KANSL1L, RAI14, IGFBP2, NRG3, PTGS2, HOXA1, TRPC5, EIF5A2
Column: 12964_2024_1912_MOESM3_ESM.xlsx-Up_Genes-1226_elements_included_exclusively_in_SHUTvsPLKUT

Genes (303): COX7A2, GMNN, CELF3, GJB5, SLC5A5, PRRG1, PADI6, SPATS1, MCRIP2, BTLA, SOX15, CD58, CA2, NUP62CL, TRPV2, COX14, CELF5, ATG4A, SAT1, GJA5, RPL3L, CENPK, WNT10B, TFB2M, MRPL13, NUP42, BIK, ZNF593, NABP1, ROMO1, GTF2H2, PEX2, STK17A, CDA, PWWP3B, PLK3, SMIM14, CTSH, SIRT4, CLEC7A, CGRRF1, CCDC190, EDN3, RPS7, LRRC8E, EPS8, DDIAS, DPYSL4, GH2, CNN1, ORC4, PADI1, HOXB1, LCTL, MICALL2, ANKRD46, ZRANB2, FAM229B, MRPS12, CCL25, UGP2, RINL, BCDIN3D, ING4, NFU1, DES, ZNF600, XG, SUGCT, DPPA5, MRPS15, MEIOB, PHLDA2, MSMO1, MED31, LGALS3, RPL9, IER5, APOC1, AKR1C3, CAVIN3, ACOX2, CD59, ELAVL3, LEFTY1, CAPS2, SKIC8, PIK3IP1, STK17B, S100A14, HEPHL1, KLK6, SLC25A14, TFPI, TAC3, RPL27A, TAF11L11, BLOC1S1, TDRD7, TMSB10, FGFBP1, SGK1, ASB9, RASL11A, CKS2, NTPCR, S100A4, ZNF487, INPP1, ZNF563, CABYR, MAD2L1, MRPL49, KLK7, ITK, CCNB1, ATG12, NDRG2, CCDC63, PEX11B, ZFAND6, GTF2B, CFAP92, GALE, NPTX2, MYL10, TAP1, MYOZ1, ADA, MRPS6, UQCC2, SULT6B1, PHPT1, DMAC1, RPS27L, CD70, MRPL32, TRIM48, HAUS1, RP2, AIG1, PAGE4, SUCLG1, GLIPR1, PDCD10, ARMC2, DHRS3, ISG15, SUPT3H, S100A13, CXCR4, CDK1, ATL1, IER3, MBNL2, RPS3A, SELENOM, CRYM, TRIM61, ZNF669, ABCG2, METRNL, COX7B, FGF1, CATSPERT, PPP4R3C, TRIM43, CYGB, SMIM3, TNFRSF10A, COMMD3, ARL6IP1, RPS29, C9orf85, SLC18A2, S100B, TRIM49, CYRIA, TEX11, PEX3, GLIPR1L1, GDNF, RPS5, NUF2, SHFL, HMMR, NANOGP8, TPT1, NXT1, TEFM, SP100, ATP8B4, TRMT10C, CRIP1, SUSD3, CRBN, ADRA2B, CHD9NB, RHCE, LIM2, TMEM14A, RPS18, TRIM49C, DNAJB9, ZNF277, PROCR, HILPDA, GSTO1, SBSPON, POU2F3, PARPBP, MYH15, RBIS, CRTAC1, MRGPRF, OSER1, GPX1, TGFB3, KLK8, ZNF658, ZNF519, ZNF124, TCEAL7, NDUFA11, HIGD1A, BTG4, NEK2, APOBEC3G, CAT, BTBD19, ZNF491, CD52, PRAC1, C8orf76, EPN3, TAGLN3, PCNA, PPP1R14A, TYMS, AMIGO2, TRIM49B, ZNF98, STARD4, BTG3, CKS1B, SYTL1, RPS21, TMEM50B, ZNF492, ZNF627, OXSM, CENPQ, TDRD15, GAMT, S1PR3, C7orf57, LOC124902876, NEIL3, CRIPT, NDUFA9, PTGES, ZNHIT1, FAM124B, CD3D, HSD17B7, PDLIM3, TMEM37, GSTM3, DPM3, CP, WFDC2, C4orf33, ABRAXAS1, ZNF823, PSMA6, RASGRP3, NFE2, HHAT, USP15, MBOAT1, TUBA1A, ABCC2, RAMP1, ZNF845, CMBL, IFI16, TRAPPC13, EGFLAM, TMEM68, ITGB3BP, YPEL5, COXFA4, SPATA7, RASL11B, TRIAP1, PHYH, KNG1, SNRPG, SERTAD1, BTK, IFIT1, GNGT2, WNT8A
Column: 12964_2024_1912_MOESM3_ESM.xlsx-Up_Genes-377_elements_included_exclusively_in_SHTvsSHUT

Genes (141): CPM, LGR6, ZSCAN4, TFEC, CXCL14, KCNJ2, MYOM3, GAL3ST4, PKP1, EPS8L2, BNC1, PPM1D, GADD45A, PLK2, SLC2A12, BBS9, SFN, TSPAN11, CDKN1A, EFCAB10, SLC52A1, MYPN, TOX2, ANXA4, POU3F1, CCNA1, ANK1, GDF15, TRANK1, DSC3, KDM4E, ZNF440, TP73, SCN4B, ELF3, ZNF488, MYBPHL, CROT, CAV1, IKBIP, LAPTM5, INKA2, CEACAM1, GJB4, SLFN5, SPANXC, TMEM40, RNF19B, FOXI3, PTAFR, AADACL3, KATNAL2, RGS16, NECTIN4, ALDH1L1, TNFSF9, LAYN, TAFA2, ZNF665, ABI3, ENC1, CRPPA, ASTN2, MAPK13, SPATA12, LRG1, CLCA2, VWCE, SPANXB1, PLAU, SCN2A, CER1, POLH, CASP10, FXYD3, DRAM1, GASK1B, ABCA12, DDB2, CEL, ANO1, CLDN1, DQX1, ACTA2, CDH5, TP53INP1, SV2B, PMAIP1, PLAT, CCDC60, ADAMTS7, MDM2, CTBS, TAF7L, FOSL1, COL17A1, TRIM64, SULF2, SPATA18, SMPD3, SIL1, ELAVL2, FDXR, CXCR2, ISYNA1, PADI3, TOB1, OVOL1, IL1A, GPRC5A, XKR3, KCNAB1, PTPRM, APOBEC3H, VIT, PPEF1, SDC1, GRIP2, MR1, CFHR3, EBI3, ALDH1A3, SERPINE1, RRM2B, SCNN1G, BBC3, DNAI3, STING1, SESN1, GBA3, NLRP1, NPPB, SIGLEC14, DGKA, HES2, RETSAT, FAM110B, TRIM43B, TNFRSF1B, MAFB, SERPINB5
Column: 12964_2024_1912_MOESM3_ESM.xlsx-Up_Genes-158_common_elements_in_PLKTvsPLKUT_and_SHTvsSHUT

Genes (112): CSRNP3, FAXDC2, THBS1, MT-ND6, DAB1, CYBB, ILDR2, CALD1, ZFHX3, TMEM64, P2RY2, IGSF10, CDH8, RYR3, MYO6, PARD3B, SLC1A1, DPEP1, LY75, PCDHGA9, BTN3A1, COL12A1, RYR2, TTN, PRDM1, GPC4, THSD4, CCDC141, FRAS1, PIP5K1B, FOXD3, CACNA2D1, RNF43, SULT1C4, KAT2B, MT-ND2, GLS, SLC14A2, CACNA1C, ADGRG1, SOX5, TIMP3, ITPR2, VPS13C, KIAA1328, ADM, KLHDC7A, MYOF, DCAF12L2, LAMP3, ANK2, RBM20, FLG, CAV2, FAM169A, RBMS3, ALCAM, ARHGEF3, NCR3LG1, DYNC2H1, GAD1, ADAMTS19, PYROXD2, LAMA4, PALMD, TEX14, NRP2, SACS, NAV2, DACT1, ADGRV1, DNAH8, PEAR1, FGF2, ARSJ, LOC112268067, IRAG2, DNM3, NECAB1, NELL2, S100Z, FRMD4A, COL5A2, LYST, LACC1, RORB, FEZ1, PLXNA2, GOLGA8A, UTRN, VCAN, NR4A2, FREM1, MT-ATP8, MATN3, LOC105375817, NRP1, MICU3, MT-ATP6, KLF5, BDNF, SELENOP, LAMA2, DOCK10, LPP, MZT1, IRS4, DACH1, DLG2, RGL1, KCTD12, INHBA
Column: 12964_2024_1912_MOESM3_ESM.xlsx-Up_Genes-133_common_elements_in_PLKTvsPLKUT_and_SHUTvsPLKUT

Genes (25): PDE4B, RGS2, GPR87, LPAR6, LYPD1, H3Y1, ANKRD1, IFIT3, MCF2, AQP3, CLRN1, GLS2, AK3, CALHM5, STAC, PDK1, PSTPIP2, HNMT, FST, SLA, ARHGAP18, LGI1, TNFAIP6, ANXA3, SPTLC3
Column: 12964_2024_1912_MOESM3_ESM.xlsx-Up_Genes-27_common_elements_in_SHUTvsPLKUT_and_SHTvsSHUT

Genes (44): IGFBP7, TRIM22, CPE, TNFSF8, GABRE, CFTR, RNF144B, MMP2, SOSTDC1, TNFSF15, FAS, UFM1, KITLG, SKAP2, TREML1, TNFRSF10C, RGCC, ACER2, PRSS23, RASSF9, F5, RGS5, CTNNA3, SYTL5, CD44, SYTL2, OSMR, HTRA1, BTG2, NAV3, GCNT4, APELA, NEDD9, CLC, RGS4, SLC6A17, ANXA1, LNX1, PAG1, SLCO1B3, MEIS1, CSMD3, GRHL3, RIPOR2
Column: 12964_2024_1912_MOESM3_ESM.xlsx-Up_Genes-48_common_elements_in_PLKTvsPLKUT_SHUTvsPLKUT_and_SHTvsSHUT

Genes (72): PCLAF, TRMO, ALKBH2, DMRTB1, SHMT2, TMEM106C, GLUD2, ZCCHC12, TRIB3, H1-2, PCSK1N, THTPA, KCNN2, HDDC3, NR2C2AP, CCDC107, CBX8, ALX1, CDC42EP1, ERMAP, RASSF4, RING1, H2BC11, HSPBP1, PPP4C, TMEM216, MCRIP1, YDJC, KRTCAP3, BEX5, SOCS2, H4C3, OC90, EIF4EBP1, TIMM44, H2BC12, GDPD2, ACTL8, SMPD2, SSNA1, ZNHIT2, USP3, CADM4, GUCY1B1, PSAT1, NTRK3, RIBC2, CCL26, CYB561D2, SNX22, C1orf35, PCGF1, TMEM150A, SIVA1, VSIR, USE1, ELP5, IGFLR1, H2AC6, MACROH2A1, USF2, KCNA5, H1-10, ANAPC15, KCTD21, PEMT, AIP, EIF5AL1, CENPV, SMCO4, TEX19, ASB13
Column: 12964_2024_1912_MOESM3_ESM.xlsx-Down_Genes-90_elements_included_exclusively_in_PLKTvsPLKUT

Genes (1128): NSG1, PHLDA2, POU2F2, MAPK4, PYCARD, NR5A1, TMPRSS2, DBNDD1, CAMKV, GSDMB, SLC23A2, IL32, ACOX2, UTF1, CBX6, KCNH8, PLXNC1, CBR1, ITPRIPL1, TDRD9, CHRM4, A4GALT, HSPA12B, WDR90, MSH6, NLRP10, AP3B2, RARB, ME2, EBF4, STAT6, ZNF28, LAIR1, PCDHGA5, MYH15, PCDHGB2, KCNN1, ERV3-1, CDCA8, PTPRN, SOX15, CFAP210, CIMIP5, SYT2, DISP3, ANKRD33B, TRIM25, PALM, LRFN1, FERMT2, PDS5A, POLD1, TCL1B, RFT1, USP38, DPF1, SIRT4, INA, CORO1A, PPARA, TMEM87A, NDRG4, JPH3, IFT81, MICALL2, SYT11, CDKN3, ADAD1, NUDT2, DOC2B, TAS2R4, KIRREL2, WNK2, CELF3, SLC38A5, WDR5, SPACA9, C16orf96, SH2B2, MAPK11, ZNF727, MYH14, NOTCH3, EMP3, NKX3-2, NEK2, MYCT1, ARG2, NCMAP, ANKRD46, PDE6B, SYNGR1, CLIP2, SHKBP1, NOVA2, TDRD15, TESC, IRX4, DLGAP4, NINL, ABHD6, TIMP2, SLC29A4, CELF4, TIPE3, SHISA5, RAP1GAP, SERINC1, DPPA3, DCLK1, RHNO1, MLLT11, NEK11, PXMP2, UGP2, CHRNA5, RARRES2, RTBDN, CASQ1, CSPG5, ABCG2, CAT, ZNF584, CNIH2, CEBPA, RUNX3, SHROOM1, PRODH, ZNF530, SLC13A5, DPYSL3, MCM5, F11, FBXL17, MXRA8, TGM2, SIRT1, POU3F1, EIF4EBP2, TDRD1, MXRA5, SYNE4, SLC5A5, ANKRD24, BAALC, CLMN, RPRML, RAC1, BEX4, TMSB15A, KDM6B, HKDC1, MAGEB2, SLC7A14, CDV3, LHX6, LGR6, H2BC21, MIB1, ADGRG2, MAP1A, ZC3H6, S1PR3, MARK3, RASD2, CCDC144A, NCCRP1, CERS4, SEC63, TMEM38B, APLF, LOC124904077, MAPK8IP2, ZNF652, ZFP90, PRIMA1, RASGRP4, CRIP2, SREBF1, MYMX, ASAP3, HOMER3, SIGLEC11, MEIS3, MAPK12, NFATC1, FBXW9, TTC39A, GORASP1, B3GNT5, ZBTB22, UNC5B, PACSIN3, PCGF3, SMAD2, MMP19, UNC13A, C2CD2, RIN1, ANKLE1, PTP4A2, GCNA, UBA6, SLC18A2, KCNA2, IL17RD, B4GALNT3, KDM6A, PDE4A, ENGASE, TNNI3, CD3G, LGALS1, PCYOX1L, SOX8, GPRIN1, KCNK12, DCAKD, SAMD3, ABCD1, S100A14, GALE, KCNQ3, SEMA5B, TMEM38A, ARL10, SBK1, TTLL6, TNNT1, CADPS, CD7, LTBP4, KIF3B, PNMA2, SNED1, TTLL1, GRB7, TMEM200B, CDH23, MSL1, ECHDC3, NR2F6, SBK2, NPAS1, MTCL2, ZNF185, LOC400499, ENO3, NYAP1, SLBP, FURIN, SPIRE1, RPS6KA3, CEP43, ERVW-1, SFMBT1, ARHGAP4, TFPI, CRISPLD2, C19orf85, SPIB, THBS3, STAC3, HAP1, ATP2B3, CEND1, BLNK, TAFA5, PCDH1, CYGB, RFLNB, RNF212B, PPP3CC, PCDHB8, RBM38, GPC1, CDK2AP1, SACK1F, S100A16, PADI2, TMEM37, NPTX1, FHL2, AKIRIN1, CYP4F22, CD74, TTC22, NIPA1, SBSPON, BSPRY, CCSAP, FGD5, SHFL, SOAT1, NLRP7, PAX5, D2HGDH, CRIP1, STXBP1, MAPK6, PDE1A, VMA22, GRID1, NEFH, EHBP1L1, CCDC80, ROGDI, SHANK3, ARPC1B, UBE2L6, IRF2BPL, CLDN6, PLPPR3, CITED4, RFC3, ADAMTS7, ZKSCAN1, ZMAT5, GIPC3, SH3GL1, CMKLR1, RTN4RL2, CACNG7, NCAPG, CACNA1B, GKAP1, CCDC63, MX1, EFHB, VSTM2A, FAM124B, FOXH1, LETM1, KLHDC8B, DNTT, ERVV-2, FAM222A, HDAC5, TANC2, GAL3ST4, ZNF98, TLCD3B, TAP1, DEPTOR, PTPN5, TTC5, RASSF3, NPC1, LOC124904701, MFAP3L, DDX49, HEY2, GRIK3, CYP27C1, KCNJ8, MISP, CSPG4, PRSS21, ABCA2, HSD11B2, DPYSL5, DYRK3, TMEM59L, PCBP4, TMEM178B, PLP2, GAS7, ARG1, FBXL6, ZNF285, GFY, F8, MAPK3, SULT1A1, PRIM1, IRF4, FAM110D, REDIC1, SH3PXD2A, PRPH, NACC2, WNT3, STON1, DSCAM, SPSB1, WDCP, PIWIL3, KCNH6, ZNF433, ITPK1, CDC25A, DRC4, CCDC92B, ACE, COL9A3, MYO9B, CAMKK2, ZBTB46, EEIG1, NUP210, TCF7, TRIM66, EPN3, SFTPD, DLG4, DSN1, RPL17, HCN2, TXNDC17, TNRC18, CCDC85A, SEMA4C, MMP9, KAT8, VAMP1, R3HDM1, UBR7, SLC45A4, CYP11A1, ADGRE1, GAD2, SCAMP5, ADSS2, PTCH1, TAF12, ODC1, TRPV2, ABCB9, C5orf47, IMPA2, CA4, TNK1, ACSBG1, NFATC2IP, PPM1N, COL7A1, SEMA6B, ASB9, RAMP1, CALB2, TAPBP, ADCY3, RMI1, PIM3, EFCAB13, BRDT, EEF1A2, HPDL, SAMD11, ZNF862, CDK18, HMCES, TPGS1, AGAP2, KREMEN1, PPFIA3, MAP3K7, RGS12, ZNF627, GAREM2, SEC61A2, PMAIP1, TMEM31, SCRN2, MPZ, SLC9D1, HPS3, ASRGL1, RASD1, DCTPP1, TLE2, UNC5A, ANKRD55, ULBP2, RPL3L, GINS2, DNAAF3, IKBKE, PPDPF, MYCL, BCL6B, BHMT2, MYO1F, NPTXR, SPA17, TMEM201, C5orf63, PPARG, SNTA1, POGLUT1, LYPD5, CLCN5, COL1A1, TMEM143, CRMP1, TBPL2, SYT16, PLPPR2, LAMA3, MARK4, MCHR1, GTF3C6, RBM46, SYT5, DMBX1, PCDHGA3, E2F8, RADIL, ZNF723, ARL4C, MOG, LURAP1, TLN2, PRR11, TK1, NFAM1, APLP1, ZNF492, CLEC11A, OLFM2, SH3BP2, ENHO, ATXN7, LY6K, TRIM46, STK31, CCR1, HHIPL1, ST8SIA3, SLX4IP, HELZ2, CPLX1, BICDL2, MAST3, HCN3, PTPRN2, SLC38A4, NOS1, SSC4D, STARD4, NFASC, GALNT5, CARD6, PRX, BAIAP2, GTSF1, TRIM16, LOC124902876, MCF2L, DPPA2, LOC728743, MMEL1, SLC16A9, EVPL, INTS8, SHANK1, DGKQ, TMEM8B, ELAVL3, SNPH, GPR4, SULT1A2, FRAT1, RBCK1, RUNDC3A, PRSS12, HES6, RGS19, IQSEC1, SP7, BST2, SLC1A6, EPHX2, TLE6, ESRRB, TJP3, CALM3, PARP12, RMI2, MARCKS, DLG3, ZNF598, DMC1, SV2C, NUDT6, LRRC8E, ITGA9, DYNC2I2, UBE2S, AIRE, MEIOB, GPSM1, FGF4, OVOL1, MDK, SLC17A7, CTSK, ABCC2, NFE2L3, SF3B3, ARMC2, CCL25, GPCPD1, DCHS1, SLC2A4, ANXA6, INSYN1, GIT1, PLTP, ALPL, NEURL1B, C2CD4C, TIMP4, MELTF, GSG1L, ATP8B3, PYY, ZNF853, NR4A3, CABLES2, RFC4, PPP1R1A, GLIPR1, FGFR3, SMTNL2, APOC1, NOS2, WWC3, RASGRP2, C1RL, TMIE, TMCC3, IFT27, CCDC169, TEX11, CRELD1, MYBL2, COL16A1, CLDND1, KANK3, PTGIS, HESX1, SHISA2, ZNF99, ABL1, RABL6, SNX18, KREMEN2, CENPS, GRM2, C1QL1, QSOX2, IKZF3, CTTNBP2, CDC42, TSKS, STMN3, PPM1E, BMP6, SLC25A35, TUBB3, ETV4, ZMIZ2, AKAP1, LIM2, TNS4, AHNAK2, GABPB2, GJB5, IRF8, PWWP3B, SERTAD4, CFAP91, MYL12A, NKAIN1, PIK3R5, ZNF878, EIF4E2, ST8SIA1, SLC29A1, AGPAT3, AP2M1, ABHD17C, PANX2, WNT9B, GET3, CBFA2T2, ASF1B, TAC3, B3GAT3, NDRG2, SYN1, OTUB2, COL26A1, LOXL2, RFC2, CCDC60, CCDC167, CBFB, CNNM4, ALDH5A1, KCNMA1, EXOC3L1, WDR4, GABBR2, ZNF251, AXL, ACSBG2, TEX2, OR1F1, FBLN1, SLC26A8, DENND11, FNDC10, CDA, MPST, DTX3, ENO2, PIGX, NT5M, GAMT, LRRC23, KLHL22, CACNG5, GAL3ST1, SMG1, ZNF333, GREB1, COL5A3, FAM20C, CPT1C, SH3RF2, PROSER2, HHIP, HNRNPD, SUDS3, E2F1, TRIM65, TRH, ZBTB16, NECAB3, PEX19, ADCYAP1R1, PSORS1C1, MRGPRF, MYO18A, TRANK1, DTX1, CPNE2, OLFM1, FBLL1, CENPA, CITED1, TEX13D, RAD21, LARP4B, SMPD3, DUSP5, EID3, KLHL17, PARP14, FTH1, PCDHA13, LRRN2, CBX7, PKD2, ZNF606, MACROH2A2, ERVV-1, EDEM3, MYL10, BACE2, KCND1, IL15, LELP1, PCBP3, EFNA2, SRR, ARHGAP17, TOB2, AZIN2, DAG1, EPB41L3, LASP1NB, DPYSL4, IGSF3, PRRX2, C1orf94, SLC44A2, C12orf57, PHF19, NMNAT2, FAM168B, SLC66A3, ZNF74, IL1RAP, UQCC6, RHBDF2, MLH1, USP44, WSCD2, SRXN1, TNFAIP2, RPS14, ZNF844, CD3D, MAEL, SMTN, ITGA2B, FBXO2, LITAF, MICOS10, PCDHB16, CDT1, AHSP, SLC6A11, NOPCHAP1, SSTR2, DLGAP3, SCARA5, ADAMTS3, MYH11, C19orf84, PSME2, GNG7, TRNP1, B4GALNT2, HTR1D, COTL1, CAMKK1, METRN, BCL9, BCL11B, ITPR3, PCDHGB3, BEX1, DNMT3L, FAM107A, PTP4A3, C11orf96, U2AF1L4, DYNLT1, RAB3D, CD248, POU6F1, ADAMTS2, NRARP, PEX10, DAZAP2, CFAP45, CARHSP1, HOMER2, NR4A1, SPESP1, CHST8, PKMYT1, GRIK5, NYNRIN, DIRAS1, NCAN, CCDC190, DIXDC1, TCEAL2, PXDN, FGF17, ITGAX, DNMT3B, KLK6, MGAT4A, B3GAT1, CGGBP1, RAD21L1, HOXB1, DOCK6, SP6, C1QTNF1, L1CAM, RXRA, AP5B1, GIP, THAP10, SYPL2, ABR, ZDHHC14, WWP1, SIMC1, PXN, KCTD15, ARL4D, CDIP1, SH3BP1, NGEF, PEX11B, PLIN3, BNC1, FBXO17, UPP1, PADI3, DYNLRB1, RILPL1, ACAP1, PCNA, PARD6G, KBTBD11, PLEKHA4, TMEM167A, USP6, PIGL, NPTX2, PTCH2, SFN, STAR, CABYR, GDE1, REEP6, CDCA4, SLC8B1, SGSM1, ZNF534, SCNN1G, HORMAD1, VIT, NEFL, MEFV, CPLX2, CKB, ADGRB1, CRYGB, NLRP2, SEPTIN14, ZNF425, TOX2, ADGRB2, CDCA7, S100A4, ANO1, CRLF1, LRRC45, HSPB1, PPP1R18, MANF, HSPA1B, SUN3, ZBTB42, YBX2, BFSP1, CCND2, CILP2, MGAT5B, PITPNA, RET, RAD51, RPA4, MTSS1, CCHCR1, ISG15, COL5A1, TUSC2, TACR1, CELF5, QRICH2, KCNH2, DNAJA4, RTN4RL1, FRMD6, CHRNB4, ADGRE5, KLK7, CACNA1H, SHOC1, NKG7, IQCK, ECHDC2, ACSS1, PRR19, MMRN2, STEAP3, CDC20B, MED12L, GPAT3, PEG3, DDX4, TCL1A, NPR1, CDKL3, ZCWPW1, TIPE1, DLK1, MANEAL, ANKDD1B, LHFPL4, LOC102724560, DUT, STMN4, RAB5A, CHST2, CBFA2T3, MMP17, TLE5, RAB3IL1, MAFB, B4GALT6, SARM1, NXPH3, FAM181B, GRIN2D, EGLN3, ADAMTS4, EHD2, CCDC74A, BRSK1, AIPL1, AP4M1, PIANP, ARHGEF28, SCRN1, IQCB1, BMP8B, FAM20B, PRPF38A, NEFM, DYNLT2B, RNPS1, IGLON5, PLEKHO1, SPATA31H1, MORN4, CEP19, PPP1R1B, AFAP1L1, KCNQ2, HSPA2, ATP2A3, TRPV4, PAPLN, MSRB2, CACNA1F, PDK2, SYT13, FGF1, CAPZB, TCF3, ABLIM2, TUBB4A, MTMR9, FBXL16, ADRA2B, FANCE, MC1R, KALRN, CHGA, CYB561, CA6, ACVRL1, TP53I11, NLRP1, AKAP14, RUVBL1, VENTX, NINJ2, CCDC85C, JAM3, PCDHGA4, NRM, CXCL16, CHRNE, IQCE, SLC15A3, KCNB1, LRRC4B, CCR3, POC1A, EFHD1, PPP1R26, ZIM2, RSPO4, SV2B, KLRG2, PIM1, ELF4, STAT3, PIWIL2, PTMS, CTXN1, WWC2, RBP7, ACSF2, GRIP2, VGF, ATP6V1C2, ENPEP, APCDD1L, SCARF1, RERGL, TBX1, PAQR8, EPM2AIP1, SPRED3, PALM3, JAG2, SSBP4, DUSP16, PCTP, ATP6V1G2, ITGB4, GAS2L1, GSR, GAL, TYW2, ITGAL, ACOT7, GNB1L, FH, USP11, CORO2B, ASPHD1, SEPTIN6, CBX5, SERTM2, SAMD14, CTSF, ABCA1, RPP25, SLC66A2, ENTPD7, ARFGAP1, NGFR, TSPAN2
Column: 12964_2024_1912_MOESM3_ESM.xlsx-Down_Genes-1271_elements_included_exclusively_in_SHUTvsPLKUT

Genes (446): TTC28, CEP164, PLAGL2, DST, HEG1, CHD4, KLF9, NIBAN1, HMGN5, RNF180, CRACD, NUMA1, PPP1R9A, GNAO1, NEXMIF, STK40, BRD4, ARHGAP32, NAV1, SLC1A5, PABPC3, EPM2A, TRABD2B, KLHL42, ADCY6, TMEM278, PPP1R9B, FMN2, NBEA, KIF3C, MLLT6, REXO1, MYO10, ADM2, USH2A, DOT1L, PLBD2, ZMIZ1, TTC9, TMEM178A, SCN5A, CBL, ZDHHC11, MEX3D, MEGF8, HIPK2, ZIC5, UBTF, CDK11B, NXPH4, FMNL1, SIPA1L3, NR6A1, BCAN, BCOR, FBRS, PCDHGB6, SYNM, ZFTA, LRRK1, EP400, ZBTB12, BLTP3A, ZFP62, IRS2, PRPF6, SPRYD3, ASTN1, MAFG, UBR4, HSPA1L, ELK4, HS3ST3B1, ASPNAT, ZNF777, USF3, PRKDC, PIK3C2B, SALL1, VANGL2, MBD3, GDPGP1, VGLL3, SURF6, PKD1, KIF1C, DENND4B, OR52A1, PRTG, ZFHX2, MYH3, IRS1, GOLGA2, TRPC5, NFAT5, HLA-DPA1, ACIN1, KCNC3, RSKR, ZBED3, ENTREP3, TCF7L1, NHSL2, GATAD2B, PIEZO2, TLN1, NLRP12, TET3, LOC112268067, PCNX3, SZT2, SOX11, TLCD2, PRR14, MED12, MYRIP, KCNJ11, CEP250, SLC7A1, ZNF142, ST6GAL2, PLEC, ATG9A, PNMA5, GAS2, HNRNPUL2, RPS6KA2, SYNGAP1, SRRM2, HIP1, ARHGAP35, NPIPB4, KMT2D, NBPF20, C13orf42, NES, ABL2, PCDH10, MLXIP, EEPD1, SAMD4B, ZNF783, PROB1, CIZ1, GIGYF1, MGAT4B, PHLPP2, IGDCC4, PCDHGA6, AJUBA, SH2B3, WWP2, BAZ2A, GPT2, KAT6B, HMGA2, FBXW4, NOL3, HCFC1, KLHL36, NUDT16, HNRNPUL1, CCDC136, PRRC2B, PCDHGA9, WWC1, ANKRD11, CAMTA2, ATXN2L, HERC2, HDGF, NACC1, KMT2A, WDR81, NCOR2, P2RY1, IGF2R, AKAP13, PHF21B, ZSWIM5, CDC42EP2, SPEN, TRRAP, GIGYF2, WNK1, CDR2L, BCL2, RTP1, RUBCN, LARP1, CFAP298-TCP10L, ZMYND11, CALML4, LRP1, LIX1L, ZZEF1, NFIC, APOB, CAPN15, KCNA3, SRCAP, DUSP7, GLI2, SLC6A9, RNF213, AGO2, PCDHGA8, PREX1, ONECUT1, CNTNAP1, AKT1S1, BICRAL, JDP2, SLC7A5, SUPT6H, PLEKHA7, ITPR1, RREB1, ZNF592, SCN4A, KRI1, FRAS1, SETD1B, NBPF19, DUSP9, ADGRA2, CGN, POGZ, FBXO41, PCSK7, HNRNPU, SMARCA4, DYNC1H1, HIRIP3, ARPIN, ZDHHC11B, SAFB2, MDN1, CTDSP1, XYLT1, SART1, MAGEC1, MGLL, SYNE2, KLC2, ZNF37A, SMIM10L2B, INPP5E, MYH10, GRIPAP1, PRR12, RERE, TRIM41, RHBDL3, MDC1, CCDC88C, FZD7, PCLO, CBLN1, TRIM58, OBSCN, DDX51, PCDHGA1, MTMR4, ASPRV1, MSL2, ZHX3, SLC8A2, ZNF629, HIVEP1, SLC38A1, MEX3A, GOLGA3, CHD2, ZNF514, NHSL1, NOS1AP, CAD, ABHD12B, COL11A1, ASH1L, TMEM121B, ADRA1A, SDK2, STC2, COLGALT2, MSI1, DOK3, GOLGB1, DMPK, PCDHGB7, KMT2B, C1orf226, USP24, ZNF696, ARHGAP1, TNK2, FAM131B, FBXL14, ZNF213, RRBP1, ADGRL1, CROCC, NALF2, NEB, NFIA, SAFB, TECPR1, TTLL11, CELSR2, MACF1, SOCS7, PCNT, KIF5A, AARS1, CHD7, FYCO1, MNT, NIN, AR, SP2, TULP4, JAKMIP2, ZSCAN22, ZNF618, GDF7, FRY, PRRC2C, CNOT12, ANKRD52, UTS2R, VEGFA, RRAGD, FNDC1, KIAA1549, MAGEL2, CDK5R1, YJEFN3, TBC1D30, LOC122526780, PCDHB13, PCDHGA11, THBS2, DDX46, BEND3, CNNM3, ACVR2B, GLI3, RFXAP, SYN3, NOL4L, FOXRED2, NBPF10, ZNF316, ZSWIM9, BACH2, NPIPB3, ZNF275, BRPF3, ASAP2, GABRG1, GRIN2B, RFX1, PRRC2A, OPN3, PTCHD1, ADCY1, PNMA8B, WSCD1, EVC, IGSF9B, POM121, NKD1, TBL1X, BPTF, RNF144A, SLC7A11, LANCL3, HDAC4, AKNA, RAB24, FOXK1, KMT2C, ATN1, RHOBTB3, GLB1L3, LCOR, CDK16, SHANK2, MBD6, MPRIP, RBFOX3, COL4A2, TMCC2, GRM4, POM121C, USB1, FBXL19, NDST1, PCDH19, MTHFR, HERC1, CCDC120, GPRASP1, CHD3, ARID1A, DDR2, TMPPE, HUWE1, TSHZ1, CREBBP, MKI67, INO80, BAHD1, SEMA6C, LOC124900165, TRIM71, TNXB, B4GALNT1, MYH9, KLHL2, INO80D, COL2A1, TTN, ZNF516, SLC48A1, NBPF14, EP300, LMNB2, OTUD3, KIF26A, KMT2E, LY6S, GPR27, NKX6-1, IFT140, KSR2, PHYKPL, ARMCX4, PRLR, STOX2, SPTAN1, BHLHE41, SLX4, TNRC6C, AP3D1
Column: 12964_2024_1912_MOESM3_ESM.xlsx-Down_Genes-500_elements_included_exclusively_in_SHTvsSHUT

Genes (23): ADRA2C, LRRC4, SUSD5, CHAC1, ATF5, CARS1, HRK, HAS2, ULBP1, MAZ, H1-0, ANP32B, SOX12, SAMD1, PYCR1, PTPN18, SLC43A1, MIF4GD, FGF19, ALDH1L2, PRICKLE1, INHBE, CEBPB
Column: 12964_2024_1912_MOESM3_ESM.xlsx-Down_Genes-24_common_elements_in_PLKTvsPLKUT_and_SHTvsSHUT

Genes (11): PAQR4, GLI1, ASS1, SLC33A2, LHPP, GEMIN7, WDR76, EEF1AKMT1, LRRC10B, CDKN2D, SERTAD3
Column: 12964_2024_1912_MOESM3_ESM.xlsx-Down_Genes-15_common_elements_in_PLKTvsPLKUT_and_SHUTvsPLKUT

Genes (29): KIF1A, ANKRD9, SRCIN1, UHRF1, AHNAK, RIMS3, MUC4, CELSR1, KIF21B, GNAZ, EPHB2, HIVEP3, ADCY7, ZNF775, SLC1A4, ACAN, CACNG8, ZNF768, MMP25, IL21R, CDH4, CELSR3, FCGBP, HSPA1A, GSE1, STAC2, MUC16, ADGRG5, BSN
Column: 12964_2024_1912_MOESM3_ESM.xlsx-Down_Genes-29_common_elements_in_SHUTvsPLKUT_and_SHTvsSHUT

Paper: PMC11529429
